Paper: PMC11952789
Gene lists read by software from the paper's tables and supplementary files (Rummagene). Names were converted to human gene symbols, whatever the organism studied; row order is not kept.

Column: mmc1.xlsx-TableS1C_NdScv-Table_S1C_The_list_of_significant_genes_identified_using_dNdScv
Genes (72): ZNF672, RBM10, FETUB, PGRMC1, CTNNB1, MUC22, SPHK2, CDK10, RBP4, SHARPIN, CTBP2, CDC27, OR4A5, PTEN, CTDSP2, HLA-A, SMAD4, FAM186B, PRB2, APC, CD164L2, U2AF1, CMTR2, DSPP, BRAF, THRSP, RB1, SMARCA4, STK11, ATM, EGFR, ZNF324B, KRTAP4-8, APCS, SPATA32, HRCT1, SPRR3, KEAP1, ZNF500, ARHGAP35, RASA1, PTP4A3, TP53, MAX, ARID2, CALHM1, HRAS, HSPA6, ATF7IP, SETD2, POTEH, GNG13, HPR, RPL5, ARID1A, ACHE, KRAS, PIK3CA, SPATA31A6, MGA, SLC30A10, NOTCH1, MUC12, HOXA5, NF1, TBP, KDM6A, NSD1, ATXN3, NFE2L2, TCF23, CDKN2A

Column: mmc1.xlsx-TableS1D_OncodriveCLUST-Table_S1D_The_list_of_significant_genes_identified_using_OncodriveCLUST
Genes (11): ANG, SNRPD3, U2AF1, AGAP9, NRAS, MED18, HES6, NOP16, PDE6H, KRAS, GNG13

Column: mmc1.xlsx-TableS1G_DiseaseSubtype-Table_S1G_Significant_associations_between_NSCLC_subtype_and_mutation_prevalance
Genes (14): CDKN2A, NFE2L2, BRAF, KMT2D, CTNNB1, PTEN, U2AF1, RBM10, STK11, EGFR, FAT1, PIK3CA, KRAS, TP53
